Source: Rummagene, which extracts columns of genes from supplementary tables. Genes are given as human symbols even where the study used another organism, and not in the table's order.

Genes (11): ASB15, CCDC3, CILP2, DNAH8, DNALI1, FGF9, GPR171, GRM3, KCNS1, ODAD2, PLPPR1
Column: main.nxml-Table_3-Gene_name

Paper: PMC11472713
